Gene lists read by software from the paper's tables and supplementary files (Rummagene). Names were converted to human gene symbols, whatever the organism studied; row order is not kept.

Genes (116): FETUB KRT14 RGL2 GALNT17 COL5A1 CEP72 PGGHG CSPG4 SLC1A2 FCER1A THBS2 SLC35E2B CCDC9 CDH26 LENG8 IGFBP6 PDGFRB EIF5B CCNL2 EEF1B2 DCN ABCA7 RPL4 FOS COL1A2 PALLD PABPC1 CHST6 JUN UVSSA NPM1 MBD6 SEC14L1 MC1R COL4A2 MCF2L CKAP2 GDNF TECPR1 SLC6A8 IKBKB RPL28 WDR97 TMEM209 SLC45A4 CSAD EXOC3 POSTN CST1 BTF3 H2BC15 LIMD1 RBIS FOSB HIP1R RALGAPA2 GALNT4 FN1 STMN1 CDK18 PLD4 HSF4 ALOX12B ADGRL3 RPL14 AMN RPL39 COL3A1 TMEM63A MMP11 DOCK6 HSPA9 UBA52 YBX1 SCGB1A1 LPIN3 PGAP6 KCNE3 SFI1 CCT3 SLC43A2 MMP2 PLXNA3 ITGAV KRT10 HNRNPK LUM TEP1 NTRK2 KIF20B COL17A1 RPL32 AGL MATCAP1 SPARC RPL29 SERPINB5 PHF1 ING5 ARRDC1 CLCA1 COL6A3 YJU2B RSRP1 TUBB PAMR1 TCIRG1 SMC2 CAPRIN1 MICALL2 CD207 EXD3 NONO RSL1D1 LRP12 SF3B4
Column: ALL-81-185-s001.docx-0-Supplementary_Table_1_Gene_modules

Genes (118): JUN FN1 COL6A3 ITGAV RPL28 ALOX12B COL4A2 LENG8 EXD3 CYP2B6 COL1A2 KCNE3 TECPR1 CCNL2 MATCAP1 FOS RPL32 RPL29 AGL SFI1 BTF3 CDK18 COL5A1 SLC1A2 CST1 PAMR1 LUM PLD4 RBIS SLC43A2 GALNT17 WDR97 FOSB PABPC1 SERPINB5 CCT3 RALGAPA2 SLC45A4 PGAP6 NONO EEF1B2 RPL14 GALNT4 COL3A1 PLXNA3 PALLD LIMD1 CSAD CSPG4 SLC6A8 PGGHG LRP12 HSPA9 CCDC9 EIF5B PDGFRB CAPRIN1 KRT10 CDH26 CKAP2 ABCA7 SMC2 SPARC NPIPB3 UBA52 ADGRL3 ING5 HNRNPK DCN RPL4 SCGB1A1 MMP11 NPM1 RSRP1 TMEM209 TEP1 RSL1D1 THBS2 TUBB IGFBP6 RGL2 TMEM63A KRT14 AMN POSTN CEP72 SLC35E2B EXOC3 FETUB MICALL2 STMN1 CLCA1 SEC14L1 TCIRG1 MC1R MBD6 SF3B4 PHF1 MCF2L DOCK6 HSF4 RPL39 MMP2 H2BC15 HIP1R CD207 NTRK2 GDNF YBX1 FCER1A ARRDC1 CHST6 COL17A1 YJU2B IKBKB KIF20B LPIN3 UVSSA
Column: ALL-81-185-s001.docx-0-Supplementary_Table_1_Gene_modules_1

Paper: PMC12773654
